Paper: PMC11417675
Source: Rummagene, which extracts columns of genes from supplementary tables. Genes are given as human symbols even where the study used another organism, and not in the table's order.

Column: crc-24-0332_supplementary_table_1_suppst1.xlsx-Supplemetal_Table_for_Pazopanib-Unnamed_9
Genes (7): CYP1A2 CYP2C19 CYP2C8 CYP2C9 CYP2D6 CYP3A4 UGT1A1
